Source: Rummagene, which extracts columns of genes from supplementary tables. Genes are given as human symbols even where the study used another organism, and not in the table's order.

Genes (7): VCP, HDAC6, SQSTM1, GABARAP, ATG5, PRKN, MAP1LC3A
Column: BMRI2014-981867.nxml--Human_mammalian
Caption: 53. Autophagosomal membrane proteins LGG-1 and LGG-2 (homologs of mammalian GABARAP and LC3, resp., **Table 1**)  Nomenclature and aliases of autophagy-related genesATG5GABARAPMAP1LC3ASQSTM1VCPHDAC6PARK2

Paper: PMC4083708
